Source: Rummagene, which extracts columns of genes from supplementary tables. Genes are given as human symbols even where the study used another organism, and not in the table's order.

Genes (10): ASXL1 BCOR CUX1 DNMT3A PHF6 RUNX1 SF3B1 STAG2 U2AF1 ZRSR2
Column: crc-23-0389-s09.pdf-0-Unnamed_0

Genes (14): ASXL1 BCOR DNMT3A EZH2 IDH1 NF1 PHF6 RUNX1 SF3B1 STAG2 TET2 TP53 U2AF1 ZRSR2
Column: crc-23-0389-s09.pdf-0-NRAS

Genes (14): ASXL1 BCOR CUX1 DNMT3A EZH2 IDH1 PHF6 RUNX1 SF3B1 STAG2 TET2 TP53 U2AF1 ZRSR2
Column: crc-23-0389-s09.pdf-1-N2R5AS_50

Genes (53): AKT3 ASXL1 ATM BCOR BRAF CALR CBL CEBPA CSF3R CSNK1A1 CUX1 DNMT3A ETNK1 ETV6 EZH2 FLT3 GATA1 GATA2 GNAS HRAS IDH1 IDH2 JAK1 JAK2 JAK3 KIT KMT2A KRAS LOC102724594 MPL NF1 NPM1 NRAS PHF6 PIK3CD PLCG2 PPM1D PRPF8 PTEN PTPN11 RAD21 RUNX1 SETBP1 SF3B1 SH2B3 SMC1A SMC3 SRSF2 STAG2 TET2 TP53 WT1 ZRSR2
Column: crc-23-0389-s13.xlsx-Table_S2-Unnamed_5

Genes (31): ANPEP CD14 CD163 CD19 CD2 CD22 CD33 CD34 CD38 CD4 CD44 CD5 CD69 CD7 CD83 CD8A CLEC4C FCGR1A IL3RA KIT MME NCAM1 NRP1 PTPRC SDC1 SELL SELP TFRC THBD THY1 TNFRSF8
Column: crc-23-0389-s14.xlsx-Table_S3-Unnamed_1

Genes (40): ANPEP CD14 CD163 CD19 CD1C CD2 CD22 CD33 CD34 CD38 CD3D CD4 CD44 CD5 CD69 CD7 CD83 CD8A CLEC4C FCER1A FCGR1A FCGR3A HLA-DRA IL2RA IL3RA ITGA4 ITGAM ITGAX KIT MME NCAM1 NRP1 PTPRC SDC1 SELL SELP TFRC THBD THY1 TNFRSF8
Column: crc-23-0389-s14.xlsx-Table_S3-Unnamed_5

Genes (40): ANPEP CD14 CD163 CD19 CD1C CD2 CD22 CD33 CD38 CD3D CD4 CD44 CD5 CD69 CD7 CD83 CD8A CLEC4C FCER1A FCGR1A FCGR3A FGFR4 HLA-DRA IL2RA IL3RA ITGA4 ITGAM ITGAX KIT MME NCAM1 NRP1 PTPRC SDC1 SELL SELP TFRC THBD THY1 TNFRSF8
Column: crc-23-0389-s14.xlsx-Table_S3-Unnamed_6

Genes (143): ADGRG1 ANPEP B3GAT1 BTLA C5AR1 CCR2 CCR4 CCR5 CCR6 CD101 CD109 CD14 CD151 CD163 CD19 CD1C CD2 CD200 CD22 CD226 CD24 CD244 CD27 CD274 CD28 CD33 CD36 CD37 CD38 CD3D CD4 CD40 CD40LG CD44 CD47 CD48 CD5 CD52 CD55 CD58 CD63 CD69 CD7 CD72 CD74 CD79B CD81 CD82 CD83 CD84 CD86 CD8A CD9 CD93 CD99 CLEC12A CLEC1B CLEC4C CR1 CR2 CSF1R CSF2RA CSF2RB CTLA4 CX3CR1 CXCR3 CXCR5 DPP4 ENTPD1 F3 FAS FCER1A FCER2 FCGR1A FCGR2A FCGR3A GP1BB HLA-A HLA-DRA ICAM1 ICOS ICOSLG IFNGR1 IL2RA IL2RB IL3RA IL7R ITGA1 ITGA2 ITGA2B ITGA4 ITGA6 ITGAE ITGAL ITGAM ITGAX ITGB1 ITGB2 ITGB3 ITGB7 KIR2DL1 KIR3DL1 KLRB1 KLRD1 KLRF1 KLRG1 KLRK1 LAG3 LAIR1 LAMP1 LILRB1 MCAM MS4A1 NCAM1 NCR1 NECTIN2 NRP1 NT5E OLR1 PDCD1 PDPN PECAM1 PTPRC PVR SELL SELP SELPLG SIGLEC1 SIGLEC7 SIRPA SLAMF1 SLAMF6 SLAMF7 SPN TFRC THBD TIGIT TNFRSF13B TNFRSF13C TNFRSF14 TNFRSF4 TNFRSF9 TREM1
Column: crc-23-0389-s14.xlsx-Reference_Sheet-Ensembl_ID; crc-23-0389-s14.xlsx-Reference_Sheet-Gene_Name

Paper: PMC10860538
